Paper: PMC5643230
Source: Rummagene, which extracts columns of genes from supplementary tables. Genes are given as human symbols even where the study used another organism, and not in the table's order.

Column: v1.xml-Table_1-Gene
Genes (21): AKT1 APOE CHRNA7 COMT DAO DAOA DISC1 DRD2 DRD3 DRD4 DTNBP1 GRM3 HTR2A MTHFR NRG1 PPP3CC PRODH RGS4 SLC6A3 SLC6A4 ZDHHC8
